Source: Rummagene, which extracts columns of genes from supplementary tables. Genes are given as human symbols even where the study used another organism, and not in the table's order.

Genes (62): KIFC2 TUBB6 KIF14 NEFL TUBB4B PPP2R2A PPP2R1B MAPK10 KIF5A KIF3B EPO PTPA DNAH17 KLC4 EPOR PPP2R2B PRNP MAP1B KLC1 KIF1B TUBA1C TUBA3C TUBB TUBAL3 APPBP2 GAP43 INA KIF2B TUBA1A TUBA1B PPP2CA DNAH10 KIF5B TUBA4A DYNLT3 MAPT KIF4A TUBA8 PPP2R1A KIF2A PSEN1 NEFM SOD1 DNAH14 KIF13B KIF3C UCHL1 DNAL4 TUBB2B HIF1A TUBB3 PPP2R5E KIF21B TUBB2A DNAH2 KLC2 PPP2CB KIF5C PPP2R2C GSK3B DNAH1 NEFH
Column: BRB3-6-e00472-s003.xlsx-Input_genes_of_interest-APP
Caption: Table S2. The excel table lists the manually generated literature‐based list of 79 canine gene symbols, which were used as input data of genes of interest for axon‐relevant processes (table sheet 1). Table sheet 2 gives the output data of the GC‐RMA normalized log2 transformed expression values of a previously published data set (Ulrich et al. 2014; Accession number: E‐MEXP‐3917), filtered for the genes of interest, as well as the P‐values of each pair‐wise Mann–Whitney U‐test (group 1 – group 4) for each probe set. Table sheet 3 clarifies the group assignment according to the previously published study (Ulrich et al. 2014)  Click here for additional data file

Genes (55): UCHL1 KLC2 MAPT HIF1A INA KIF2A TUBB2A KIF14 DNAH17 KIF2B MAP1B EPO TUBAL3 TUBA4A KIF1B GSK3B PPP2R2B EPOR APPBP2 APP DNAH14 NEFM TUBA3C TUBA1B KLC4 PPP2R2A PPP2R1B KIF5A SOD1 NEFH PPP2R5E KIF4A TUBB3 PPP2CA DNAH1 DNAH10 DNAL4 KIF5C PPP2CB PTPA DNAH2 KIFC2 KIF13B TUBB PRNP KIF3C PSEN1 TUBB2B KIF21B KIF3B GAP43 MAPK10 PPP2R1A PPP2R2C TUBA8
Column: BRB3-6-e00472-s003.xlsx-E-MEXP-3917_filtered-Gene_Symbol_Canis_familiaris

Paper: PMC4864272
